Paper: PMC4147384
Gene lists read by software from the paper's tables and supplementary files (Rummagene). Names were converted to human gene symbols, whatever the organism studied; row order is not kept.

Column: 1866-1955-6-34-S1.pdf-1-SDK1
Caption: Chinese ethnicity of all individuals in the study from extracted SNP genotypes (Additional file **1**)  Additional file 1Supplemental methods. Figure S1. Ancestry determination in our ASD cohort. Figure S2. CNV detection workflow. Figure S3. Identification of brain-critical exons at 16p13.3. Table S1. List of rare CNVs. Table S2. Summary statistics of stringent CNVs larger than 20 kb  Click here for file
Genes (11): ACTR3B, ANKRD28, BCKDHB, CNTN4, CNTNAP2, CRTC3, OIP5, PEMT, PLA2G4F, PRDM10, ZNF681

Column: 1866-1955-6-34-S1.pdf-2--
Genes (17): ALDH3A2, ASTN2, CCDC141, CDK14, CHIC1, DMD, DNAJC15, FGF12, GIGYF2, GPC1, LINGO2, LRMDA, MON1B, MRTFB, PRKN, SHROOM3, SLC39A12

Column: 1866-1955-6-34-S1.pdf-3--
Genes (11): FTO, KANK1, KAZN, LEPR, NCKAP5, PLA2G4F, SCFD2, SMYD3, TSPY4, VEZT, ZNF8

Column: 1866-1955-6-34-S1.pdf-4-GRID1
Genes (20): ADAMTS2, CFAP299, CYP2C19, DGKB, GALNT18, GLRA1, GPBP1, GPR35, KLHL29, MCHR2, NCAM2, NCK1, OPN1LW, PICALM, PTPRD, RB1CC1, RPN1, SPAG16, SYCE1, TMEM164

Column: 1866-1955-6-34-S1.pdf-5-MRPL19_GCFC2
Genes (10): CHL1, DMD, GLDC, GRID2, LINGO2, PLA2G4F, PRR32, SEMA4F, TRIO, TVP23B
